Paper: PMC13606595
Source: Rummagene, which extracts columns of genes from supplementary tables. Genes are given as human symbols even where the study used another organism, and not in the table's order.

Column: v1.xml-Table_2-Gene_Symbol
Genes (10): AKT2, BCL2, EGFR, FOXO3, IGF1R, PDGFRB, PIK3CD, PIK3R1, PIK3R2, VEGFA
